Paper: PMC3751846 (part 1 of 2)
Gene lists read by software from the paper's tables and supplementary files (Rummagene). Names were converted to human gene symbols, whatever the organism studied; row order is not kept.

Column: pone.0072967.s006.xlsx-CHP-212-Unnamed_2
Caption: SK–N–SH, with an overlap of 16 genes between the two cell lines (Figure 4C; **Table S5**)  MYCN Network Genes in CHP-212 and SK–N–SH. (XLSX)  Click here for additional data file
Genes (26): MCM5, MCM3, LRRN3, NDRG1, RAD51AP1, LIF, MCM7, ABCB9, PDE5A, DPH2, ETNK2, NSG2, NDEL1, MCM2, PHGDH, CCSER2, MRPL3, EZH1, RETREG1, S100A13, ANAPC1, KLHL14, UBE2H, PAX7, KLF2, RASSF1

Column: pone.0072967.s006.xlsx-SK-N-SH-Unnamed_2
Caption: SK–N–SH, with an overlap of 16 genes between the two cell lines (Figure 4C; **Table S5**)  MYCN Network Genes in CHP-212 and SK–N–SH. (XLSX)  Click here for additional data file
Genes (29): WDR76, NDEL1, HSPD1, LRRN3, RFX5, PKIA, SHISA4, SNRPE, HOXB2, MCM8, SPRR1A, FAM167A, MRPL3, NUDT14, ZBTB4, EZH1, DPH2, ARHGEF3, SYT13, RGS8, NSG2, DNER, SUSD5, MTMR11, KLHL14, LIF, UBE2H, NMRK1, GPX7

Column: pone.0072967.s007.docx-1-Gene
Caption: (DOCX)  Click here for additional data file
Genes (14): CCNE1, BCL2, BRD2, EXOG, BRD4, BRD3, CFLAR, CASP9, CCN1, CCNG2, GAPDH, BIRC3, CD82, HPRT1

Column: pone.0072967.s007.docx-1-Gene_1
Caption: (DOCX)  Click here for additional data file
Genes (14): NDEL1, MCM5, RPL19, SPTAN1, RCHY1, MYC, MCM2, IRAK1, NME2, RRM2B, LEF1, TRADD, NDRG1, MYCN

Column: pone.0072967.s003.xls-CHP-212_up-SYMBOL
Caption: probes exhibited significant differential expression upon treatment with either concentration of compound (Figure 3A, **Table S2**)  Differentially Expressed Gene Lists for CHP-212 and SK–N–SH. (XLS)  Click here for additional data file
Genes (1676): FBXO42, LRP6, AKAP13, CTSV, CHAT, SLAIN1, TRPC1, CKB, GRIP2, C9orf72, ZNF100, SGTB, WASHC4, ZNF79, CLEC4A, TJP2, ZXDC, IL1RAP, NBPF8, STXBP1, ATF6B, NCOA1, CSF2, PDE5A, ROPN1L, FBXL14, ARL15, CLIP2, COL24A1, TESMIN, ZSWIM5, TM7SF2, RAB6B, PSKH1, GDE1, MIA3, MAP3K8, ALOX15, CBLN1, HLA-DRB4, VASN, CHKA, HELQ, H1-2, CYB5R4, ZNF688, DNM3, ZNF385C, KIF5C, RTEL1, ZNF763, DCUN1D3, DIPK1C, EFHD1, ICA1, ZNF18, TUBGCP6, ZNG1A, TAF1C, PABIR3, SCYL3, HSD11B1L, RPS6KA3, PSEN1, MTMR3, PRRT3, ROBO1, TSPYL2, CTSK, SEMA6C, TBC1D17, CNTROB, KATNBL1, TRIM73, KREMEN1, SLC8B1, FOXD4L4, TMEM158, SHF, MYRIP, ZNF611, IRF7, CASP9, KDM3A, RELL1, DOP1A, BLVRB, LIPF, TNFRSF19, JHY, APCDD1, H1-10, H6PD, UNG, MED7, MAP3K14, SLC2A5, OR56A3, EOLA2, CCDC126, LBH, ZNF589, ATXN1L, NSF, ING3, HTT, SEPTIN8, TMEM187, CNP, GGA3, FAM234A, SLC9A7, PDK3, WAS, ADAMTSL4, BABAM2, COL11A1, AASS, ARMCX3, HDGFL1, OSBPL11, KANSL1L, LAD1, TOR1AIP2, AGAP4, SOX11, ZNF540, ZNF302, HDAC4, CREB1, INPP5K, RSU1, ATP8B2, RRAGC, PGAP6, AMY2B, IFT22, NIT1, ENPP4, CCDC116, MAP3K3, SRGAP2, MRAS, ADCY6, TOM1L2, PDCD10, KLHL27, C1GALT1, SYT10, ROCK1, C22orf23, PAK4, ZER1, TES, CD68, TPPP3, COG5, PHYH, ATG2B, DGKH, SPAG1, RP2, GOLGA6A, OR1E2, PCDHGA5, ZNF211, SLC26A6, ZYG11B, PRRG2, CDH9, KIAA1958, SPRN, GLE1, SFXN5, ESM1, ATG12, VSIG4, SMURF1, GCH1, NETO1, FLRT1, FKBP1B, ROR1, EPHX1, STOML1, SBK1, PPP4R3A, YTHDC1, GTF2A1, PCDHB9, GLUL, ADCK5, AHNAK2, NUDT18, TDRKH, OASL, DOCK5, ADPRHL1, NOXO1, LCE3E, LAGE3, TMEM91, TANK, OSTF1, PIK3CB, CDC25C, RABL2A, VPS37A, MXD1, AP2A1, CDPF1, TRAPPC9, CCNB1IP1, PAG1, OTUD3, CNFN, PSG7, C1QTNF3, PDE6D, ALDH3A2, NELL2, MYL5, TWSG1, HNRNPCL1, SKAP2, SPTSSB, ZNF676, HELZ2, RNF24, KLF7, ARHGAP44, FAM149B1, USP53, OPN3, BCL10, PHLPP2, MIER2, KLF5, GPATCH1, HCFC2, NFASC, CSF3R, MED14, DUSP14, ARHGEF10L, TMEM127, GNAT1, NHERF1, CDO1, HERC1, GABRA5, CCS, FRYL, STK38, PPP2R5B, DNHD1, ZBTB11, CFAP206, ORAI1, GGA1, TTC22, ATP5ME, INPP4A, DMXL2, DZANK1, SPAST, REEP6, MRNIP, STX5, OTUD5, FGFR3, RGP1, CDC73, ZMAT5, ADIPOQ, IFNAR2, PRR4, MAGEE1, AP1G2, LGALS3, DDR1, AFTPH, CREBRF, IFI6, MANBAL, HES6, ASB6, POLD4, LRP1B, ADAM23, DAPK3, TBC1D10A, SFMBT2, PDE6A, RUSC2, VPS26A, ALG12, SNAPC2, FANCD2OS, ZNF136, TADA2A, IL6ST, KPTN, SH3GLB2, RALGPS1, ING4, RNF215, C17orf67, TTLL1, ADARB1, SMIM29, ENTPD3, C4orf51, SLC10A7, HOOK3, GAN, FAM199X, PPM1K, APBB2, CFC1, H2AC19, ESYT2, SH3BGR, MARCHF11, CRYBG3, GCLM, MCMDC2, SLC25A3, ZNF268, IZUMO1R, CFP, PRB1, CHPF, LMBRD2, ZNF474, ZNF471, ZNF385A, TMEFF2, IDS, BCOR, EEIG2, ROBO2, ATP11B, ITPR2, CDH6, OPHN1, CENPI, HEATR5A, TULP3, ARHGEF17, H2AC6, SLC25A27, SLC35A1, PLSCR4, GPR107, TBC1D2, CLSTN1, TRAF6, CAV2, SPDYE1, FZD4, ATP6V1G2, BAX, MED13L, CCL15, PLCG2, MAPK11, BRD10, FGD6, CGNL1, RHBDL2, UNC13B, STX7, ANKRD44, KIDINS220, PLPP2, ARL6IP1, CLTCL1, POSTN, OR5L1, CBY1, DCXR, PABIR1, TMEM63B, HOMEZ, TMPRSS3, KCTD18, CSRNP1, G3BP1, CDC14C, RFK, LARP1B, ZNF226, SEMA4B, ZFAND2B, ZC3H11B, KLHL28, SPN, SWT1, RETREG1, PKD2, SIRT4, CCDC88A, SLC48A1, NMT2, MATN2, SAXO6, DEFB103B, ZNF470, CRACR2B, ACYP2, RHBDD2, DGKA, CENPC, ATP7B, HBEGF, ZNF610, ZNF572, PLGLB2, TTLL3, CDAN1, H2BC5, ICOS, HAL, NTM, ELAPOR2, ZNF624, CCDC33, IQGAP1, IDUA, TNKS, CNIH2, PLAA, NSD2, LRRC56, ANKRD22, FYRD1, MYH13, DOCK9, SRSF11, IQCN, PLGLB1, LYSMD4, B3GLCT, SBNO1, RTN4RL2, ENTPD8, ZFYVE1, RNF32, CHCHD7, CHMP7, TMEM176A, ADCY1, ZNF274, ABHD3, SRCAP, SEPTIN10, ADAMTS20, TMEM128, AP1S2, RAB24, MAP1LC3B, YY1AP1, NME8, TBC1D3G, SETD4, EXOSC1, LNPK, SYT11, NRIP3, LARGE1, RARRES1, PDE6B, SSX4, MYNN, EMX1, SPPL2B, STAT3, ZCCHC12, LIFR, AMY2A, ABCG1, HIPK1, RUNX1T1, SPATA7, BAIAP2, HOXC6, NBPF20, OTUD1, INA, POLM, SIGLEC9, NUDT21, ATG16L2, SORCS1, SAT1, DCPH1, NKAIN3, APOLD1, PAPSS1, VASP, MFSD12, RASSF1, SCAND3, CAMK2B, SASS6, LALBA, HK1, NXNL2, SULT1A4, SLC22A10, MS4A1, UNC5B, GDF9, CRAT, APOBEC4, BIRC3, TAB3, MAP7, CHSY3, CCAR1, HSDL1, POFUT3, RPS29, OS9, REC8, NVL, NANOS1, MAPK4, BCLAF3, CCDC92, BTG1, PLCB1, GCDH, ATG10, ADGRL3, ZNF346, TOLLIP, RSRP1, PAPOLG, AADACL2, HTR1E, METRNL, GCA, ZNF75D, CLCN6, NFX1, CLCA1, CYTL1, ZNF844, VPS16, TRIM7, ZNF264, CACNG4, SLC1A7, NAIP, ZNF587, DNAJB14, NQO1, MAGEH1, SORT1, HNRNPA1L2, SP4, TRAPPC2, LUM, TSPAN13, CDV3, SCRIB, PCLO, FUT6, SMAD1, PRM3, GRIK1, ATRN, C18orf32, DAAM1, OLFM1, C6orf89, SOCS6, C6orf52, WSB1, SH2D1B, ZC3H10, SIDT2, LAMP2, ASRGL1, PKD1L1, ASIC3, EMC10, CTHRC1, OGDH, NGDN, JAK1, PIP4K2A, INCA1, IL24, GADD45B, HM13, OR2A42, ZNF596, ADGRG3, TPK1, CFAP58, FUBP3, ERGIC1, GARNL3, KIR2DL1, MAPK8IP2, NEK11, AHCYL2, PPP1R12C, DNAJB2, MSANTD2, CCDC125, OPA3, WDR47, PBRM1, HLA-E, ZNF860, LRRC75B, CDK11A, HEMK1, HNRNPH1, FLCN, LYSMD3, CREG1, ADI1, DGAT1, SYN2, ZNF43, N4BP2L1, NKAP, UFSP1, H4C11, FZD9, TAF6, MAGEA9, ARHGAP17, TANC2, LEP, LAMA1, ACER2, GRAMD2A, MEF2B, IL36B, TST, DENND2C, TNFSF9, TBC1D22A, TLR10, PLD1, CDIP1, PHC3, TELO2, COL18A1, H1-0, HOXB6, BCL6, DRC2, EGR2, TAX1BP3, AMH, SHBG, SPMAP2, RNF135, H3C10, GRIN1, PCYOX1, PJVK, RMDN1, SLC30A3, SELENON, RPL10L, NFKBIZ, H4C8, RNPC3, EML1, ZNF429, TRIM51, CNPY4, ATP8A1, FANCB, NFKB2, TSPAN12, DDHD1, TM6SF2, CEP15, CLK1, ABTB1, OPRPN, TUBE1, UBE2R2, EXOC3L1, ZNF491, TMEM169, HMGCL, ENTPD4, OSBPL2, SERTAD1, SIRT2, ANO9, UBE2A, ERMAP, COL23A1, SLC43A2, PRKCZ, DRC3, SMC1A, SLC35A5, CYP1B1, ANKRD20A1, GRK4, SMIM14, TBX19, PLA2G10, KBTBD3, LRIF1, TRADD, HAP1, H2BC18, RSPH3, DCUN1D2, ARRDC4, BSN, SLC22A17, MAGED2, RIPOR2, H4C5, SP140, GOLM2, RAP1A, SLC16A2, ELOVL4, SRPK2, PLXNA3, AGL, MBOAT2, STRADA, CTR9, HLCS, LRRC73, LTA, TDP2, TSC22D1, NFIL3, ACO1, SLCO3A1, SEZ6L2, AFAP1L1, SOWAHC, ZNF699, PEX11G, FGB, DUSP23, ZNF420, SEPTIN4, SYNJ1, DAG1, RDH10, TPST2, DCTN6, SLC35G5, ATAT1, TMEM50B, ZRSR2, LRRC28, ZNF479, GDF10, GRHL3, ZNF705D, USP11, CAPZA1, RABIF, CFAP74, RGS1, SNX29, RFESD, MIGA2, SPTLC2, ACAD8, GRK6, ITGA3, TPRN, MAGEB6, TBC1D28, CARS1, F8A1, SMC3, RCE1, KCNH3, BCL7C, PDP1, LAMB2, PNPLA2, HABP4, CRYGS, CXCL12, HEMK2, WDR49, FILIP1L, LSP1, DIPK2A, ARHGAP35, WDR97, TAAR1, OSR2, ZNF655, ADAMTS7, SPTBN5, BMX, MAPK7, SIK1, CAMK2D, DCDC1, PNRC2, ZKSCAN7, ULK1, MED11, KSR2, AGTPBP1, CADM2, MUC3A, ZNF654, PINK1, ALDH4A1, IL33R, SLC38A12, ANKRD24, SNAP23, COL17A1, TUSC3, SLC25A51, CDA, FBXL7, ING1, CIRBP, WBP11, NFATC2IP, ARMC5, H2BC15, H4C9, GUCA1B, NECTIN3, CR1, DENND1C, CSRNP2, PHF3, MBLAC1, PRXL2B, PSG4, GJA10, MYO6, PKDCC, FMN2, SENP8, LY86, DYRK3, IBSP, HDAC6, SHC2, MAPT, TRIM23, ZNF641, DAPK1, RETREG3, LGMN, UBE2H, STIM2, FMOD, VDR, EXT2, KLHL7, SORCS3, RSF1, OR8J3, BCL2L12, EZH1, DHX9, UEVLD, LYST, OCEL1, HIP1R, USP2, TTC23L, HCN2, APLP1, PHF20L1, SLC12A4, ARMH4, DNAH14, BNIP3L, FAM184B, KHK, ADPRM, PLP1, CA13, RRBP1, HSPA4L, FAM177B, KLF12, SERPINI1, HEXD, PFKFB2, VSTM1, ELAC1, INHBC, SH3GL2, UST, GPC5, S1PR3, PDLIM7, CPT1B, PCGF3, CYB5D2, NLRP12, CCDC121, GLCE, INSL6, NDRG1, NR4A1, MMP28, YIPF2, TPM1, CDKN2D, DEPDC7, SERPINE2, ELP4, CACNA1C, DIP2A, PCDH15, RPS6KA2, TRIM60, DNAI7, CSNK1A1L, ZSWIM3, RAPH1, DEFB131A, CHI3L1, SIRT5, CLGN, MYBL1, ABCF3, STAT1, KIAA0319L, RAB33B, KIFC2, PCDHGB6, CAPN5, GCSAM, MPND, SRR, H2BC11, RETREG2, TSPAN31, FYN, ZBTB35, BACE1, TCAF1, ZDHHC14, ITPR1, CYP2R1, SLC41A2, SIRT7, ZNF571, SLC26A11, LIN7C, P2RX4, WDR33, WIF1, FBXW12, PSAPL1, TBC1D8, CLIC4, MEGF8, SYNE2, SMPD1, RETSAT, NPHP3, DNAAF9, DNAAF3, KIF1C, MAP9, PPIG, AXDND1, HEXIM1, FGFR1, FBXL3, NMRAL1, MOSPD2, CCNYL1, CTNNBIP1, NAA25, FKRP, PCSK5, PYGO2, FAM89B, MAG, STOX1, HOXD11, ABCB9, SESN3, C5orf34, CC2D1B, KLHDC10, CDK10, KIR3DL2, TMOD2, SLC12A2, ABHD15, USE1, IQSEC3, AURKC, FUCA1, H3C7, CISH, RMP64, ABCC3, CCNT2, SLC26A2, SPSB3, GAREM1, BAALC, PTGER3, FABP5, BEND6, ABCD3, SLX4, CYTH2, FBXO48, CLEC2D, ZNF385D, OR4N5, PLEC, GBF1, BCR, H2AC11, FREM2, CARHSP1, PCNX2, CLEC12A, LCN12, CFAP299, SATB1, VAMP1, MRC2, TUFT1, MGA, HEYL, H2AB3, SGPP2, TSTD1, METTL25B, ABCC10, HHLA1, PXDNL, TP53I3, KDM4A, C1orf146, OR5D16, NIN, ASB7, MARCHF3, ANKRD36, NIPBL, AIM2, ZNF354C, EGR1, CCSER2, SELENOM, HGSNAT, SLC2A10, ZNF425, ZNF334, USP48, ANKZF1, OR1S2, RRM2B, STIM1, SLC40A1, POLR2A, RTN3, AKR1C3, ZNF92, FICD, SBSPON, HYCC1, ATXN2L, SPPL2A, RUBCN, GPRIN1, PTP4A3, URB1, AASDH, RNASE4, CDK5R1, ALDH8A1, CCNG2, RBM4, PTK7, HSPA13, GREM1, ALDH6A1, F8, RHPN1, PCDH7, ATG4A, MEIG1, FLVCR2, KIF27, DHRS2, WTAP, SULT1A2, H2AC13, CCHCR1, PHF1, OSGIN1, RFPL4B, PARD6A, POFUT4, SPARCL1, WASF3, TRIM69, GKAP1, CT55, APLP2, RBM24, ZC3H7A, ARMC12, SNRNP35, MTRES1, ANXA4, ABTB2, KATNAL2, THAP8, MEGF9, PLEKHF2, FBXW10B, PTPRA, MYO1D, RNF19A, NCAM1, SOCS1, CNGA3, TMEM175, SPANXB1, MC4R, UNC45A, PC, RAE1, PRSS53, SOAT1, SLC66A3, RALGPS2, PSRC1, KIF25, PTPRU, PEMT, OMG, OR4D1, ZBTB7A, PAQR8, MLLT3, ALPG, ZNF564, CCN2, TXNRD1, CASP6, DUSP18, LMTK2, TMEM44, TIGIT, CAPN10, PCDHB6, AMACR, SPOCK2, RALGAPA1, HAPLN1, ARL6, TSC22D3, EDAR, NBPF1, NXPH4, GAS2L3, ZNF451, HAGH, C21orf58, RSPH6A, CEP250, DYDC1, LIF, TP63, RHPN2, GSTZ1, PYCR3, PRMT2, PCDH11X, MOB1B, LMBR1L, SULT1A3, MARCHF2, STARD4, ATOH7, ARMC2, GCOM1, C1orf115, CIITA, RCBTB2, KLRK1, MAP1A, NDST2, H4C15, H2AC18, BMF, KIF1A, PLCH2, DDX31, TMEM191B, ZSCAN22, BBS7, ZNF177, ATP4B, ST3GAL3, FAM209B, LCA5L, ZNF837, PIP4P2, CCN1, ABCA6, LRCH4, KCNMB4, MAPK1IP1L, ZNF322, HBS1L, INPP5A, ZNF606, EXO1, PIGH, CCR2, FOXP4, CCNDBP1, DIO3, SLC4A8, FBXO3, KLF2, UBTD2, SLC38A10, CPLANE1, MACO1, SNX24, SYNM, APOC2, NUDT15, KCMF1, TCF19, GPR137C, OR2Z1, TRMT44, LAMTOR3, PAK5, CNOT7, H2BC21, DSEL, PLCL1, KITLG, DORIP1, ZBTB8A, NAGK, LMLN, TEX55, ALG6, GET4, FOS, VAT1L, KLHL29, CLRN1, PTGER4, PLEKHO2, LRPAP1, CEP104, ST18, P3H1, BCKDHB, GDF6, MAPK8IP3, RHBDF1, GOSR2, SDK1, KCTD11, LIN7B, HECA, NPHP4, RASSF2, GLCCI1, ARSK, IGSF8, MGAT4A, DOP1B, POTEH, GTF2H2, PRKAG1, LIN37, ONECUT2, CRYL1, SCNN1D, SEMA4F, BAG4, COL6A3, SPTAN1, GARRE1, CFAP36, H1-1, BNIPL, DPP8, HMX2, GPATCH2L, ASPHD1, CALCOCO1, MARVELD2, GALNT3, TMEM259, ITGB4, ELMO2, RBM3, TUBG2, SNN, ABCC6, SMAD5, MAN1A2, HARBI1, APH1B, MFSD11, RHOU, RGS3, CACNA1S, ASMTL, TMEM263, ARSD, UNC119, CHTF8, TP53INP1, BSDC1, HGD, ZBTB1, CLDN20, EAF2, ARHGAP23, RAB3IP, TUT4, MIEN1, FNBP1, H2AC17, TRAPPC6B, TBC1D24, SNPH, FAM131A, PTK6, C6orf120, DPYSL3, KIAA1549L, HLA-G, ZNF404, CT45A1, JUN, LACTB, SPATA31C1, MOSPD1, RHOB, TRPM4, C2CD4C, GKN1, MST1, AKAP11, ZNF333, EIF5, POMT1, PITPNA, ETAA1, SOX21, ABCA3, H2AC4, LSS, GP6, DEFB128, ATP2B1, MKNK1, PCDH9, PRAF2, USP6, HUS1, SKIL, EPB41L5, C19orf47, MPI, PUS1, ADAM10, BORCS6, H2AC20, STYX, SYT15, DNM2, ATL1, GALNT10, EFNB1, ACTA2, CNNM3, GARIN6, CROT, HOXA6, AMFR, ZNF565, C20orf96, DACT1, CCDC89, COLQ, HSFY2, NOC4L, ADD1, GPM6A, SLAMF7, LPXN, SGSM3, GXYLT2, SIT1, ZFR2, SLC16A4, WDR7, OSBPL6, HFM1, CD82, TXNIP, KCNK12, PMM1, BBLN, H2AC8, GPC1, PLD2, AMZ2, SAMD4B, KAT2B, CDK16, PRDM2, SRSF3, CILP, FAM177A1, PTPN22, VRK3, CPE, DDAH2, AZIN1, C11orf71, SDCBP, PDE3A, SIK2, SHISA2, RNF103, SPRTN, P2RX1, DGKQ, MYO9A, THAP2, MET, PACRG, PPP1R21, YPEL1, ZNF182, PDPK1, AKTIP, ACBD7, NRBP1, FLNA, CPNE7, BDNF, GREB1L, PAPSS2, VPS53, ZNF701, DNMT3B, BRICD5, BTD, ZNF519, STK32C, CAPS, CGB1, GPX5, TANGO2, ARSA, COMMD8, DHX57, PI15, CHST4, AMOTL2, SERPINB1, COX15, BEX4, LOC400499, GOLGA6B, RPS6KA6, SMTN, NCAPG2, HDAC9, ZHX3, GRIK2, JAKMIP2, EIF1AD, FCHO2, FRMD5, SYN1, POTEG, CRCP, WHAMM, UBE2V2, WDR91, PPIL2, RNF122, ARRDC3, MAPRE3, KCTD1, FARP1, NBPF12, SLC24A4, FBXL2, PNPLA8, IGIP, MINDY2, ACOT6, MMP20, ALB, NUTM2A, H4C14, MTM1, DRC7, PTPN6, GPR37, ZC2HC1A, RASL11B, RSPH4A, PLA2G5, IL18BP, GCNT2, DAPL1, H2AJ, PNMA1, PPM1B, PIAS3, MICALL2, RAPGEFL1, GIT2, SNORC, LSM11, NPC1, SLC9B1, PKD1, MIDN, CALB2, NHSL3, NDEL1, TLN2, IFNA4, HYDIN, POGZ, MIB2, SUMO1, C17orf58, KCTD21, DISP2, B3GNT2, CSRP2, KMT2C, SDS, FRRS1, TBC1D20, VWA3A, SRD5A3, KLK11, TSNAXIP1, STARD5, PLCG1, ARHGAP28, ANKDD1A, ARL4A, CYTH3, PDZRN3, CFAP184, SH3GL3, DPY19L4, QTMAN, SLC25A24, ARFGEF1, MBD1, KDM8, LPAR2, CORO1B, NEU1, MPV17L2, ATR, CDCA2, NXF1, SLC30A5, AQP11, FBXO38, PCSK4, ABHD18, PPP3CA, MILR1, MTFR1L, CRIPTO, KCNK3, TERF1, ABCA5, NFS1, GNAI1, NUDT7, FBXO15, GAB1, PRDM1, KNL1, BBS12, SLC25A42, AKT3, AGFG2, TP53TG3, TAPBP, EVI5L, TP53I11, SH2D5, BLTP2, SIPA1L3, WDR25, HECTD4, TENT5C, SEMA6A, FGF18, CCPG1, GSN, TAF1D, DNAJC1, DERPC, SLC25A20, ZSWIM6, RNASE10, ROGDI, SEMA5B, SUSD6, SLC5A10, LATS2, ADAMTSL5, TP53INP2, PCDHA9, A1CF, CYP2U1, QSOX1, UNC13A, FHIP1B, XKR6, PITPNC1, ANKHD1-EIF4EBP3, CABYR, CYP4F3, TLCD1, CDC14B, CD8A, CPEB1, GPR179, TMEM207, EFR3B, GPR65, ANO10, FAM114A2, MAPK14, BMP2K, RFX2, CEP85L, PLEKHG5, KRABD5, HES4, GRB7

Column: pone.0072967.s003.xls-CHP-212_down-SYMBOL
Genes (1827): RBM19, DHRS9, MRAP2, SH3BP1, FSD1, NOP16, C11orf58, SCHIP1, SPDYE1, ADAP1, SMC4, ACVRL1, BEGAIN, COG7, NUS1, CYP27C1, EFHD2, MTFP1, NOX4, DNAJC12, GPR137C, CHODL, ANKRD30A, CARD11, SEMA4D, PLCH1, FBXO17, ZDHHC13, INS, TTC32, RASL11B, IFT25, NFIC, MS4A3, UGT8, MMP21, SNTB1, C1QTNF1, CHCHD6, RPL13, RUSC2, MCF2L2, ZNF605, DSC2, ERF, NDRG2, PASK, NLGN4Y, LDB3, FBXL13, SMAGP, DCLRE1C, EDNRA, ZNF875, POLR3G, PCSK6, C19orf44, TRIOBP, BEND4, CENPO, ACSS1, NFKBIB, SMO, SHROOM3, FCHSD2, LIMK1, SYDE1, ELOVL3, FAM133A, CDCA7, FILIP1, CIMIP2C, ABI1, HCN1, TNS3, TLE5, RCCD1, PNMA3, CFI, CCDC24, TNFRSF10A, PECR, GTPBP10, ETNK2, ZNF543, ATPAF1, RNF157, SOCS2, EPHX4, MCRIP2, SLC6A16, CABP1, RNF6, ZNF146, TGIF2, TRIM55, OTUD7A, PANX2, CSPG5, ATP10B, IDO1, SLC18B1, LDB2, VEGFA, MAPT, RPS7, LYPD6B, CEND1, SAG, POPDC3, ASIC1, IFI44, ZNF692, SHANK3, CTDSP1, FAM53A, SPEG, MRM2, ACTRT3, SAPCD1, INTU, RAPGEF5, PON2, OXCT1, CLDN15, PRR4, PYCR1, DHODH, UCK2, SLC7A1, DIP2A, DIAPH2, DHX34, SPRY1, ENO3, DENND11, ARHGAP17, KCTD1, CIART, PRY2, PITX2, ELMO1, LMO1, THAP4, PTPRE, TRIM59, PCDHB10, SRSF8, RPL36A, TLE1, OBP2B, B4GALNT1, ERLIN2, IRF6, LRRN3, JADE2, NOXA1, CT45A5, MTMR2, SEMA3A, OPRM1, GALK1, ADGRB3, GPRC5C, CA11, WIPF1, ALKBH3, LAMP5, MAPKAP1, LGALSL, TBX1, MRPS12, ALDH1B1, DLG2, OR1B1, SYNGR1, ZNF521, EPC1, ZNF703, AKR1C2, FOSL1, NME5, WDR38, FBRS, METTL9, POLR1G, ACBD5, NWD2, IL2RG, OGN, HAND1, GALK2, MRPL24, TYRO3, VCF2, DHRS4L2, TMEM144, ADM2, CYB561, MMP19, PTPRO, CTRB2, UFC1, PACRGL, TRMT61A, TBX5, OR8U9, CTHRC1, HSD17B1, ATXN1L, SORBS1, TRMT44, CHAF1A, QRFPR, MYBBP1A, PWWP2B, CDC6, ANKRD36B, GRAP, HGSNAT, MAGOHB, LYL1, KBTBD11, TIMM10, MLKL, DPAGT1, CFAP300, ARHGEF6, RFPL3, UGT1A6, CABP4, DNAJB5, ARMC6, DCLRE1A, ZNF32, SLC45A3, IFIH1, PRDM13, TAF3, MXI1, SORBS3, CD44, PROX1, PTPDC1, ADORA2B, TANGO6, CYP4V2, MCPH1, EPS8L3, PPHLN1, PTGFRN, DPP6, PIK3C2G, CRACD, USP21, ANXA10, DOCK2, PNPT1, FAIM, RND2, HNRNPU, PPP1R8, SH3RF1, B3GALNT1, MGAT3, UBE2S, RBPMS2, PRG2, SYNPO2, SHC1, COL4A6, USP42, GPS1, MAP1LC3A, CTBS, PCBP2, BHLHE40, MAFF, CARD9, SNAP25, FANCC, COL26A1, ETV4, TRIL, NHP2, NEURL4, MTHFD1, ITPRIPL1, CHST3, PRTFDC1, SLC22A5, AP1S1, RCAN1, NAP1L1, PPAN, SHD, KRT80, TET1, MAL2, SNX3, WDR45, SLC10A4, ZNF667, PSG4, TGM1, RFLNB, EBAG9, CCAR2, FABP6, TMEM119, ANGPTL2, FAH, CD55, SLC25A33, IGFBP5, NRG1, ELF2, NLRP8, ADGRG1, UBE2L6, CFAP97, WDR89, TPM4, EFNA1, RRP9, KCTD15, TMEM52, MRPL3, PROKR2, LY9, LGALS14, FAM156A, WNT7B, PLPPR4, HHEX, GALC, JPH1, VEGFB, CDKN2A, IGSF9, FAR2, PRR19, SLC11A2, LYSMD1, SLC16A14, PPAN-P2RY11, RAP2B, ERVW-1, PCDHAC2, LBX2, PTPN3, TAF5L, DTYMK, NRCAM, CD79B, MECR, RAB37, KAZALD1, PRKCZ, PCDH18, MTX3, KLLN, ASPSCR1, STRA6, FAM47E, TRIM47, SLC25A3, DZIP3, BRSK1, CD14, RRAD, RPL29, CRYGC, TTYH2, ELF4, FAM81B, PALM, LHFPL5, PRRT1, ENOSF1, RNF182, UTP25, OAS3, NAGPA, PNKD, TCERG1, CALML5, KLHL14, GNAL, ARHGAP15, CLSTN1, ENTPD7, DPP7, SLC60A1, BCL11A, SPART, LRRC45, EMP1, DOK7, CROCC, GAS1, SBNO2, FLRT2, ANGPTL1, PKN3, ICE2, ELP5, P2RY6, SLITRK5, XIRP2, NME4, JAZF1, ADAMTS19, TBC1D2B, DNM1, SORBS2, ZBTB2, STAT5A, GNG4, UTP18, SLITRK4, FXYD5, ARL17A, PTGFR, IFIT3, UBE2D2, TMIGD1, FAM193B, ADAMTS1, DYNLRB1, OTUB2, CEP70, ZFP37, NECTIN2, SGK1, BNIPL, NIP7, CCDC34, APOL2, KANK1, HYDIN, PPP1R14D, CCDC9B, HOXD11, POPDC2, CACNG6, DBNDD2, TSEN2, MAGEA6, CBR3, SNAPC1, OR5M8, SOX2, QPCT, CALML4, UBA7, MKS1, PDGFRB, PSMB10, PGAM5, ROPN1B, RIN2, TH, B3GNT6, MYCN, HSPBAP1, NDST1, WNT3, C20orf141, TMT1B, STEAP2, MTHFD1L, ZNF532, VCX3A, EPG5, LCE1B, MCM2, YDJC, MAGOH, S100A13, TBC1D12, AGTRAP, ARSJ, C3orf22, BEST4, CFH, WWC1, SVEP1, USP18, RNF32, CA12, TLK1, PDE9A, EIF2S2, ZNF764, RARB, WDR33, DLC1, OBP2A, HLA-DRA, METTL21A, IL5RA, NFATC3, SPEF2, PCDHA6, LYPD1, SCMH1, DPF1, DKK2, NEUROG2, RAD51AP1, LRRC43, HAVCR2, ADAR, MORN4, RNF186, OAF, FUOM, SCARB1, CHD5, HENMT1, BTC, LRRN4, MSL2, DENND2B, DCAF4, IGF2BP1, ZFP91, ZNF625, ABLIM1, CA4, RNF112, BMPR1A, PCGF5, TTC27, CAPN12, COMTD1, EYA4, DDR1, ZNF524, MYO5C, PALM2AKAP2, ACSS2, SDHAF1, TGFB3, BACE2, NOX1, HDGF, SLC39A8, PTN, SERPINB7, BEND3, NCKAP5, TSPAN32, MYEF2, LIN9, CARD8, SLC25A43, HAMP, ANK2, SOX12, ITPR3, TREM2, SOX18, PER2, TIFA, COPS6, NLRP1, MYPN, ALG14, ARPP21, WDR5, METTL1, ICMT, NXT1, GAGE12J, TMEM45A, B9D1, DRAM1, NFKBID, GPIHBP1, BRF1, AADAT, CHRFAM7A, SLC27A6, NSG2, COMT, EPN2, CAMKK2, TACR2, LBH, TGFBI, UHRF1, TET3, NEK11, CCDC178, ZNF407, MXRA5, COLEC11, NRROS, LHX6, DCN, RAMP2, LIMS1, GASK1B, HAUS5, IRS1, USP48, ZNF296, NOC4L, ST8SIA3, SCRN2, MGAT4B, KCNA5, NSMAF, PPRC1, PCDH10, NFATC4, LPL, CTPS2, SLITRK1, ST6GALNAC6, CGB2, PLXND1, RRP12, PRDM10, EGLN3, DDO, DNAJC17, FBXO32, TRAPPC10, RSPH10B2, STING1, USP46, GABRR1, RAP1GAP2, WDR4, CIAO2A, SVIL, UBE2I, SCLY, LAT, ARSB, ZNF583, KCNK7, HNRNPM, MAP7D2, TARDBP, HMGA1, GAL, PEX11A, FOLR1, TRIM17, SMC2, DCTPP1, PPL, SPEM1, KAT6B, PLAAT4, GUCA2A, SGPP2, AMER1, PDZK1, OR3A3, SCX, CEP41, ZXDA, MRM1, STOX2, PDE8B, DHRSX, CDC42EP1, ZNF460, PILRB, RAB29, KIAA0825, SERPINF1, MND1, TMUB1, NYNRIN, BTN3A3, GLT8D2, ARHGEF16, DNALI1, PAK1, FBF1, PSMB8, ZNF365, KCMF1, XYLB, RFTN2, NBPF12, RUBCNL, FRMD4A, IFITM2, JADE1, UBXN8, TRPA1, METTL27, PCBP4, PRRX2, RPS26, DBF4, LEF1, PLA2G4A, CALY, MAPK10, SIGMAR1, DHX37, TGFA, OR2T33, TNFRSF11B, ZFP64, NPL, ICE1, RNFT2, SMIM11, TCIRG1, INTS14, MYOF, KCNQ1, RGS11, MRPL55, PLPPR1, TLR3, ZNF544, ZNF48, DFFB, PPARG, GUCA2B, FGL2, FGF13, HSPB3, TMEM63A, VPS35L, RBM47, PAQR5, CLDND2, SP140L, PKMYT1, ODAD2, USF2, FERMT1, CTDSPL, CFAP418, PLA2G10, SLC17A9, EPHB4, RBPMS, TMPRSS11A, CYP2A13, CALHM3, DEFB106B, THBS2, COA7, TRIM46, MARVELD1, OR5AP2, MACROH2A2, ARK2C, PHF11, LARS2, L3MBTL3, MMP10, AS3MT, PAK1IP1, S100A2, LINGO1, PSPH, SLC25A15, NANOG, FBXO11, WDR77, NRG3, PEMT, ZKSCAN7, PRB3, CNTN5, ERCC1, MDK, MED16, IRAK1, CHN1, GPR162, CCDC86, SMPDL3A, LEAP2, PARP9, SEPTIN5, TSHZ3, CABP7, CACYBP, NAA16, TMEM268, GOLGA8A, PDZD4, HNRNPA1, TRABD2A, MBP, AIF1L, ADORA1, RASA3, MUTYH, ANKRD37, SSPN, LONRF3, NTSR1, RASAL3, CNN2, ING5, EPHB2, ACOT11, CDC25A, OR2A5, WDR74, IL7, ZFP69B, ASPH, CNNM2, ERAP2, CNTNAP2, ACY1, USH2A, B4GALNT4, TTC33, PHEX, BHMT2, CASP8, FBN3, SSBP4, CAND2, LEPR, ZNF783, LONRF2, ADGRA3, SLC35G6, CHCHD4, PRRX1, ARHGAP22, PIGW, RBM10, PDGFRA, PKN1, ACOT2, MEAF6, WDR35, EPHA6, CSE1L, MED17, MAPK12, SLC35F2, PC, JAG2, MZT2A, CALHM6, NLE1, OMD, ENG, EMG1, HCRT, GRIA3, ANO1, OSR1, MRPS15, CTAG1A, DDX43, LCLAT1, ZNF239, GREM2, LIG3, CMTM7, LRIG3, EPHA3, ALDH1A3, CLPP, MCOLN2, ZMYND8, NBEAL1, FAS, CCDC146, FRMD6, MAZ, PARP8, EHMT1, CC2D2A, GAR1, PLEKHG3, SINHCAF, TLR6, RNF175, CTBP2, PDZD2, PARP14, DPH2, WDR17, MSI1, SLAIN2, PTPA, PCDHA1, IMPDH1, SULT1C4, HOXB5, SLC27A5, DCAF15, MAP3K20, PHLDA3, PPFIBP2, DRC3, SIGLEC6, SSH3, HNRNPDL, SOX15, SEPTIN3, SZT2, QTRT2, CNIH2, UQCC1, CNNM1, SFXN4, MCM7, CLIP1, IPO5, MRPL30, UFD1, RFX7, RCHY1, PLGLB2, PHGDH, GREB1, PRKCE, TRIP10, KCNK2, POLR1H, ADAMTS5, MRTO4, TOX2, ISLR2, FKBP7, CCDC191, PALMD, KRR1, ASS1, RNF207, SH3BP2, EXOSC5, ZNF771, LRRC7, TLCD4, INPP5J, CPLX2, UROD, NPY, ICAM3, ROBO3, ADGRL1, PHF19, BCCIP, ZNF436, ANKRD11, ITGB7, HOXC4, CD276, CDT1, PIK3AP1, CDAN1, PAQR7, PBX4, TMEM38A, IER5L, FEZF1, INTS6L, ECPAS, NOTCH3, CPEB1, METTL4, KRTAP4-7, POU2F3, MCM10, NTN4, STEAP3, GASK1A, THSD4, SLC25A26, ASPHD2, MPP4, GJB2, DNMT3A, MSN, C17orf75, P2RX3, LIMCH1, KRT78, ST3GAL6, SPACA9, RASGRP3, E2F2, KIF24, TXNRD2, PFAS, MTRF1, BEND5, NPY1R, LPAR2, CNIH3, PCDHB3, MYD88, GPATCH4, ZRANB3, CD84, TLL1, ACOT7, GPD2, PIGA, GABPB1, ZNF618, DNPH1, SLC46A1, CLDN24, TRIP6, MME, ALPK1, PRDM7, UNC5C, LRRC4B, RASSF2, PIK3IP1, ZNF219, FKBP4, HAS2, DPH6, TPD52L1, FBXW7, OR9A2, CNRIP1, AGBL5, RGS19, CAB39L, MEIS3, ARC, IKZF2, ZNF689, APOL3, EXO1, WAPL, TBL1XR1, TRMU, KCNJ16, MCM3, MB, SPATS1, MTUS1, ARMCX2, ECE2, ZDHHC23, VWA5A, SPG21, FREM1, SCAMP1, KRT20, CD36, UBE2E1, RSPH9, TOX, FKBP1B, DRAM2, BID, NEUROG1, MTSS1, ZNF341, PGLYRP3, TIMM17A, TOM1L1, MAP3K7CL, IGDCC4, CAV1, IRAG1, RIMS4, PDE4A, ORAI2, GYG2, HTR3A, CREB3L4, RAC2, H4C2, MRPL4, TTLL6, REST, TIMCC, SLC27A2, MAOA, G6PC2, SORCS1, PAPPA, LTBP2, ZBTB20, AUNIP, CASP4, SSX4, AGBL2, SAMD13, EPHA2, RAB36, PPT2, LRRC17, MVB12A, DUT, GGT1, WASHC2A, MFAP2, SCN3A, TMEM244, SALL4, IL9R, SPR, TMEM17, URB2, GSTM1, KLHL23, USP30, RHBDD3, OR10AD1, ACYP1, GATB, RIMBP2, SMTN, RPP30, MOV10, PTHLH, NPM3, CAMTA1, DBNDD1, MYBPC3, PARP10, EPOP, MTX1, DLG4, OCIAD2, BLOC1S2, GRIK2, SLC44A4, GLYCTK, DLX3, ATAD3B, DDN, PTGES, STMN1, MCM5, CDK5RAP2, TAF1A, NIBAN1, GFRA2, IL27RA, METTL18, OGFRL1, STK16, ST6GAL1, IGFBP3, NET1, HPGD, CHST15, C9orf50, ANKRD18A, PLCXD1, KDM4D, FASTKD4, MCMBP, PIWIL4, DNAJC11, ATE1, ZWILCH, PLD6, TCEA3, SP110, MRFAP1L1, RNF133, ZNF300, CCDC68, GYS1, HGH1, MDFIC, PPIL1, GBP1, NME1, NUP210, SLC29A2, FDX2, SLC38A6, MRPL20, PLEC, GDF15, KLRC2, NCS1, KCNIP4, PEX14, SLC19A1, PRRT2, ARRDC2, KCNH8, PMS2, RNF212, INHBE, SPIC, TRIM61, NEK10, RAB3C, RAC3, HR, PEX26, PRORP, SGMS2, PCDHGC4, POLR3D, FGD1, CAMK1D, MSGN1, MON1A, HSD17B13, FAM131C, FRMD3, CD200R1, MANSC1, GNG8, CEP112, DUSP26, ADCY7, TFAP2B, NACC2, HS3ST1, NR2C2AP, TCF12, OR4K15, CAMKV, COA4, TNFAIP6, AGPAT2, ROBO2, DBP, XCL2, PARD6G, NR1H3, NME2, ILDR2, SLC9C2, S100A3, GOLGA8G, PDC, TRAF5, NRAP, MRPL15, SIX4, FAM24B, CAMK1, ADA, GIMAP4, DKK1, PLPPR5, FBLIM1, SEBOX, SMC1A, OR51F2, PDE5A, EYA1, IL11RA, DGLUCY, MOV10L1, PCDHB5, SH3YL1, RNASE1, ANKRD1, APOBEC3C, CSNK2A1, INKA2, GJA1, DIXDC1, PRR5, HARBI1, FHOD3, HCRTR1, SLCO4A1, TENM4, ZNF2, PHLDA2, SOX8, MT1E, TMPO, SPINK5, LRATD2, CCDC116, ZNF432, CPXCR1, TMC1, BCAT1, KCNN2, RTN4IP1, BCL2L14, RAB11FIP5, SLC35G2, VAPA, UBXN11, PLIN2, KRT19, NIBAN3, ZNF443, SLC2A10, CLN3, KRTAP4-11, IGF2BP3, DIO1, PDE4D, OTUD4, ERGIC1, ESS2, BIRC3, PRDM1, FGF2, TDRD3, TGIF1, TM4SF1, ZBTB16, ASB11, EPB41L3, WASHC2C, NUAK1, TMEM54, SEPTIN12, TDP1, MX2, KRT79, FAM149A, DENND2D, MRPL11, FBXO22, CD83, HOXC8, GBP2, GINS2, NPTX1, TNFRSF10B, NUFIP1, CCNE1, NUDCD1, COLEC12, ANGPT1, SRC, ZNF415, GMPR, L3MBTL4, KLHL38, BACH2, MDH1B, OR7E24, C6orf141, TRIB3, ARID4A, CATSPER1, ZNF573, TUB, ITPKB, BRIX1, MARS2, MYB, AK2, COLEC10, F2RL1, SLIT3, PDGFB, FAM177B, IKZF5, PRKCQ, MMP1, NOS2, MAGED1, CREBBP, MROH7, PSTK, ALKBH4, IKBKE, SPRYD4, THYN1, RIMS3, TAP2, TBL2, ADGRF1, TCN2, THRA, GART, PXYLP1, CELF4, HPS1, TRAPPC2, NDUFAF8, CFAP46, PLEKHA6, SLC47A1, PARP3, CCDC106, NPY5R, SLC25A45, EEF1AKMT3, GSE1, PCDHA9, CENPH, RAB27A, BANF1, RPS24, PHF12, HTRA4, PLAC1, TMEM117, BTN3A1, DLL3, TMEM74B, LRRC49, PACSIN3, FOXL2, NMU, SPTLC1, NR0B1, NEK6, RNF214, TWIST2, PLLP, COL12A1, RAB11FIP1, PIGB, LIN28B, GNAO1, HCST, STAT6, PLEKHG2, ATXN7L2, MSH5, TSPAN4, DTNA, IFI16, RPH3A, NOC2L, RRS1, KCNK4, POGLUT3, SOX6, CT47A1, ARAP2, MAT2B, TMC6, NCR3LG1, MTBP, CARD10, KMT2E, ZNF114, SULF2, NASP, CTSC, PRAMEF10, OSGIN2, CYP2D6, MAPKAPK3, OR11H4, NECAB1, STC1, F11, KLF11, CCDC74A, PAFAH2, RAB3IL1, REM2, SEC63, DHRS3, ZNF100, KCNJ8, MYO19, LDAF1, DAXX, P2RY11, TBKBP1, TKTL1, NBPF10, SLC29A1, TFB2M, ARSA, ALDH1L2, SYT4, TM4SF4, SRI, USP1, BTN3A2, MASP2, ALG8, ARRB1, ELOB, CFLAR, ACOT4, URI1, ADORA2A, RFTN1, TXLNG, ZC3HAV1L, RIN1, POLD3, MX1, ATP2B1, DMRTA1, SMCO4, GLI2, NT5E, APOBEC3F, RERGL, ACSF3, SLCO5A1, MVB12B, LGI1, GPSM1, ZNF423, CD52, SELENOV, TIPIN, SLC5A6, LRTOMT, CALB2, GTF2H1, KRTAP10-10, CA2, FBXO4, ARAP3, KCNMA1, FLNC, BCL2, LDHC, HCK, PSTPIP2, RBMS3, MRPL23, TACC2, LPAR1, PARP12, KCNH2, IFIT2, RHOBTB1, NFIA, OR10J1, CARD16, FKBP1A, FAM89A, VWCE, CDKN1C, ZNF343, ITGA5, CLN6, TMEM218, TSC22D1, SCG3, ST7, MMACHC, HDAC7, RAB12, AMY1B, ANKLE2, RRAGD, DIPK1B, SLC18A1, CPVL, NKX2-2, TFPI, TMEM80, GTF3C6, ZNF358, ZHX2, CDKN2B, NTHL1, ISG20, PBX1, RNF14, C2CD2, ARID2, IFT57, MAPK3, SCN1B, EPS8L2, PTPMT1, TAF8, CIB2, C8B, HSPBP1, CSTPP1, RTN4RL1, RNF152, MUC1, RBL1, TBC1D22B, NANOS3, IGDCC3, ANP32B, CCDC136, GTF2IRD1, PTPRF, RAI14, PHF20L1, HOMER3, MAP2, SLC38A8, TMTC4, PKIG, GBP4, LSP1, SDC1, CDKAL1, POLE2, CCDC184, ITGA4, ACOT1, ZNF827, TOMM40L, SOCS5, LYSMD2, ACP3, CTU1, NPAS3, ZCCHC3, CEP44, CD3G, MEGF11, INSYN1, DAZAP1, TMEM100, SNAPC5, ZNF202, FCGRT, MED24, TRAF3IP2, FUBP1, NUDT9, P2RX6, C12orf71, RFX3, PLVAP, CCDC74B, NEXN, RTN4R, COA6, APBA2, APOBEC3G, SPRY4, CACNA2D1, SORD, DDX54, TUBB1, ZNF37A, SLC35G1, SHISA3, FST, RPRML, MT1X, C1QTNF6, PGAM4, GPM6B, KREMEN2, TNFRSF14, GCC2, FJX1, NABP2, IQCB1, HOXA1, C1orf216, IFRD2, SMIM8, PRPH2, MKX, KCNK18, MUC16, MICAL2, SLC2A11, DDX60L, CHN2, MEIOB, MIX23, CDK14, SLC6A15, EVA1A, SENP3, ARHGAP11A, SLC22A7, SFXN2, ITIH6, GPN3, WDR86, EMP3, TMEM128, PODXL2, CALHM5, RUNX3, IL5, ZNF276, ZFP69, PLEKHA4, TNFRSF25, OXCT2, ISOC2, WIZ, CABLES1, B4GALT2, NIPAL4, TSKU, HS6ST2, ZNF684, PHKB, HSD17B2, ZNF367, ELOVL6, CUBN, HDHD5, SHMT1, EVI2B, PRUNE2, COL6A6, RBBP6, FAM216A, PLEKHA2, ZAP70, FKTN, MSI2, IL4R, KLHL3, DDX60, RGS12, KCND3, CHDH, C1orf54, CREB5, PTPRU, TRIM60, ZNF507, MAX, IL1RAPL1, STPG2, RCC1L, SLC9B2, ZNF492, ZP3, PGAP4, PCGF6, NUP35, ADAT2, GPR22, IPO8, TMEM94, TVP23B, IL17D, FASTKD2, AEN, HUS1B, ACSM3, INAVA, BEX2, TFF2, HMGN2, DOC2A, SERTAD4, ALPI, RUNX2, GALR1, TMEM126A, ADCY3, FAM13C, RBM24, MGST1, NIPAL2, SULT1A3, KANK4, TAGLN3, ATP5MC1, PBX2, SELENOP, APOBEC3B, KCNV1, EMILIN1, RELL2, FAM156B, GLB1L2, RAMP1, CD248, NR1D2, MTCL3, AMPD3, CRH, PCOLCE2, ARL4A, POTEH, PSD3, DTNBP1, F12, DHX40, TEF, LAMC3, PEF1, BRINP3, GAL3ST3, PTH2R, MTG1, LCN1, TLCD3A, RNF148, GPX8, TNFSF12, FAM171A1, ZMAT1, FSTL4, SYT15, C1orf159, MIA3, KCNE3, ENTREP3, RIPPLY3, DTX3, ME3, GUCY1A1, BIRC5, SH3TC1, CYRIA, ALKBH8, RBBP9, ZNF462, CLSTN3, NBPF20, ZNF687, RNF5, LRRTM3, IFT81
